Paper: PMC12128988
Gene lists read by software from the paper's tables and supplementary files (Rummagene). Names were converted to human gene symbols, whatever the organism studied; row order is not kept.

Column: jciinsight-10-189323-s150.xlsx-S3B-S3C-Unnamed_0
Genes (10): CCL2, CD40, CD69, CD80, CD86, IL10, IL17A, IL4, IL6, TNF
